Paper: PMC7847802
Source: Rummagene, which extracts columns of genes from supplementary tables. Genes are given as human symbols even where the study used another organism, and not in the table's order.

Column: CTI2-10-e1248-s001.docx-2-Antigen
Caption: Components of the medium were optimised from previous prostate cancer organoid cultivation, **1**  Click here for additional data file
Genes (14): CD274, CD276, CD44, CD8A, CEACAM5, FOLH1, GATA3, KDR, KRT5, KRT7, MSLN, MUC1, TP53, UPK2
